Paper: PMC12129451 (part 3 of 3)
Source: Rummagene, which extracts columns of genes from supplementary tables. Genes are given as human symbols even where the study used another organism, and not in the table's order.

Column: elife-101579-supp1.xlsx-supplementary_file_1e-ext_gene
Genes (605): RGMB, PLCB3, CDCA3, RPLP0, TMTC1, DHCR24, AKT3, TCF3, PDK1, ASCC2, P4HA1, CAV1, SRGN, RPLP2, KITLG, PGM1, PLAT, CIT, TRAM1, CCN1, MMP2, FOXM1, H1-10, DSP, CARHSP1, TIMELESS, RPS8, TMSB4X, ATP6V1A, SC5D, NUFIP2, EPHB2, FAT1, ATP6V1C1, NBR1, RPS29, SRPX2, DAB2, RPL34, MBD6, MCM3, SHMT2, DEPDC1, RALGAPB, USP1, SARAF, RDH10, CLPTM1, CCNB1, SEMA6B, NIPAL3, NUDT4, MCM4, PIK3R3, TPM1, LIF, SEMA3A, FBLIM1, TFDP1, ASNS, PTTG1, ADAMTS1, CDKN1A, CELSR1, RNF141, PGAM1, PTMS, ACACA, DEK, RBM15B, S100A10, FAM3C, PPIA, DUT, PNMA2, RPSA, NCOR1, HCFC1R1, PABPC1, ASCC3, CCND3, LOXL1, ACTG1, RBBP7, RPL9, ACTB, OLFML2A, NCAPD2, SUN2, TXNIP, GJC1, CBS, TGFB1I1, HNRNPA3, RPL10, TACC3, RPS15A, GPC1, MSMO1, CMTM3, RING1, SVIL, GUSB, PCNA, S1PR3, AMPD2, HSPH1, BRI3, MFN1, SEC23B, DGCR8, CENPE, TMSB10, MYL6B, SERPINB2, DTL, KIF20B, ATP5F1C, RPS27, DENND5A, RAD21, RPL10A, SIX1, PGK1, LRRC75A, FGF2, RBM6, RPS11, SEMA4B, RPS3, CCNK, MME, HMGB1, MATN2, MGST1, RPL39, GREM1, CDC25B, IGFBP5, GPNMB, EMP1, SRSF3, LGALS1, PHLDB2, ECT2, NEK7, PIP5K1C, NCOA3, NT5DC2, ID3, TNS1, RPL23, IGF2BP2, TRIP12, SPG11, SEMA3F, LBR, NIBAN2, MT1E, CCNA2, SPECC1, CCDC186, ABR, ASPM, PFN1, BNIP3L, CELSR2, CCNI, TPM4, H3-3B, SMS, RPS3A, RACK1, HBEGF, LRP5, GFPT1, PTMA, TUBB4B, RGS4, RPS2, AXL, MCM6, ATF4, WEE1, TP53INP1, DUSP5, ELOVL1, TECR, FN1, ANLN, GLIPR1, NEDD4L, UHRF1, RPS28, TENT5A, RPL18A, SYNE1, CYLD, STXBP1, RPS13, MYBL1, POM121C, ECM1, KRT8, ZNFX1, HNRNPD, SRSF7, DSEL, CNN2, RPS27A, CLCN3, MARS1, SEPTIN10, CEP55, RPL7A, HMGB2, ANP32A, TPI1, HNRNPA1, IFFO2, ZZEF1, CDCA7L, ANGPTL4, VASP, SCARA3, ATP8B1, STAT1, TOP2A, SMC3, N4BP2L2, ENC1, WLS, NEGR1, KHDRBS1, HMGA1, SET, NECAP1, TGFBI, MAZ, RPL21, RRM2B, PLK1, SPRY2, VLDLR, NASP, ITGB4, HDAC2, IFIT3, SERPINE1, RRM1, TBC1D4, GPX4, TPCN1, CDK2, TRIOBP, DLG1, TTYH3, PTP4A1, SIPA1L1, MCM7, SCD, ITGA2, CREBBP, ABCF3, RPS6, MCM5, HNRNPA1L3, CDC20, IL1B, CSPG4, PNPLA2, NSD2, RPL27, SMAD3, MZT2B, PRR11, PRPS1, GMPS, TLE5, OSBPL3, SLC44A1, RAPH1, KRT80, FDFT1, CITED2, ENO2, MT-ND2, FAS, ABHD2, ZMAT3, LBH, RPL30, CENPU, FADS2, PSIP1, PIH1D1, PHC3, PNP, GPRC5A, CD9, NOP2, SELENOI, SERPINH1, TERF2IP, DYNC2I2, ALDH7A1, AATF, ELL2, SLC35B4, NDUFB4, ANPEP, KLHL4, PHF19, RPL22L1, DDR1, HNRNPF, ADAMTS14, SYVN1, H2AZ2, CTSD, PRPF8, NOL6, BIRC5, CPA4, PCM1, TOB1, TUBB, MDM2, SREBF1, RPL12, ATP2B4, TYMS, EFEMP2, CAMK2N1, RPL31, HMGCR, H2AX, NDC1, NCAPG2, GPR161, SDC1, KIF22, KIF23, FERMT2, RPS17, GOLGA3, ARHGAP11A, RRM2, LMNB2, UBE2S, HNRNPDL, MVP, HERC4, RASSF3, LIMA1, ARL6IP1, FSTL1, CLIC4, RPL3, SAT1, TNFRSF10D, ARHGDIA, RPL13A, ATAD2, MOK, CDCP1, CCDC85B, TPT1, TIMP1, ARLN, S100A6, ANXA11, MARCKS, PREPL, ZMYND8, RBBP4, SPP1, CEMIP, F2R, IRS2, HDAC9, SUMO2, ATF7, ZNF395, TMEM158, H2AZ1, RPL23A, UQCRQ, GYG1, FAM20C, DAAM2, RPS9, DHFR, RPL36A, RETSAT, PSAT1, GCC2, DUSP6, SERPINE2, NCDN, SLC7A1, HNRNPA2B1, CCNB2, CFLAR, SLC16A2, BUB1, ENO1, FBL, FLNC, CCND1, RAB11FIP5, IVNS1ABP, RANBP1, IDH2, LOXL2, AK2, RPL14, BLCAP, HM13, AMIGO2, PTPRM, AMOTL1, POFUT4, CLTC, LDHA, RPS25, PRSS12, SLC20A1, MCFD2, KIF20A, TNPO1, NBEAL1, ATP10D, NCSTN, PAPPA, NUCKS1, MPI, ALDH1A3, LMNB1, CDK1, TPX2, RGS5, NUPR1, G6PD, HMGCS1, TIMP3, FANCI, FLNA, GADD45B, DPYSL3, MTHFD2, NCAPG, HMGN2, BCAM, TSLIG3A, CORO2B, RPS21, PPP1R13L, NFATC4, EEF1A1, CAPN15, SSRP1, PAPSS2, IQGAP3, ANK2, HIPK2, MKI67, SSR1, CHST11, STMN1, SLC16A3, MT-ND5, SNRPD2, ANP32E, MYO5A, VIM, RPL5, ATP13A1, TUBA1B, PRDX6, DDX11, PMEPA1, IPO13, ETS1, OXTR, MAP9, ITGA7, RND3, LCOR, TUBB6, MAP1A, NUSAP1, PHGDH, SPAG5, CLSPN, TXNRD1, KIAA1217, MYH10, HIF1A, GFRA1, NCBP3, SUGP2, OGFOD1, TMEM123, PCBP1, DNAJB4, PPP1R14B, SRPX, SCG5, EIF4B, SRXN1, RPS16, STC2, SNRPA, PDE5A, TMPO, CLMP, NTM, WDR37, RPL41, MCM2, SLC1A5, MEGF6, NOP53, EIF3E, RPS7, DDIT4, ANKRD13A, SLC29A1, METRN, SGMS2, REEP3, GGA2, RPL35A, PFKL, RPS12, FAM162A, RPL37, CENPF, FZD1, PVR, RSL24D1, TK1, KRT18, MARCKSL1, CDK4, IER3, SRSF4, MAP2K3, SBDS, HERC2, RPL27A, KANK2, ATP6V0A1, EIF4EBP1, SELENOT, HNRNPM, EIF3L, RPS23, RPL26, SLC2A1, MEST, H3-3A, RPLP1, FEN1, ZDHHC20, RPS20, SNRPG, GAPDH, HNRNPUL1, TFPI2, PPFIBP1, IDS, POLR2A, ACTA2, ANP32B, HJURP, ABCC5, MICA, NDRG1, RCC2, DPY19L1, BNIP3, ERO1A, NAP1L1, DLGAP5, PGM3, RPS6KA2, AKAP13, XPNPEP3, MTCL1, SAMD4A, MIF, MT-ND4L, ARMCX3, KIF11, PRC1, ACADVL, FOSL1, PCBP2, ADAMTSL1, SMC4, MAST4, RPL37A, BUB1B

Column: elife-101579-supp1.xlsx-supplementary_file_1i-ens_gene
Genes (159): KIDINS220, SEMA3C, RNF19A, CCNB2, CPD, NPC1, ITGAV, BTBD2, ETS2, OSBPL3, DDI2, PPP1R15A, GPD2, UNG, PLXNA2, GPR176, EGR1, CDK17, PHKB, TNFRSF10B, KNTC1, USP47, MYBL1, ADAM10, SLC19A1, ATP11B, GSDMD, TGFBR1, SLC38A2, CLASP1, DYNLL1, HSPA4L, PGM5, FST, VPS39, RUSC2, PTTG1, RPL19, TNS3, MET, TNC, HSPE1, ZZZ3, SLC25A15, PLCE1, PI4KA, JPT1, USP9X, CCNB1, SORT1, MTMR10, HERC4, DPY19L1, TBC1D2B, ANAPC1, ADGRG6, RPS15, CDCA7, VPS8, FLNC, TNFAIP3, SAMD8, NT5C2, AP4E1, LAMTOR4, AJUBA, NEDD4L, SNX30, OSBPL11, CCNL1, ALCAM, PTPRB, RAB8B, DMBT1, ANKRD28, SEL1L, NLRP1, FBN2, ARHGEF28, FLNB, CDH24, MYOF, RIOK3, ATP9A, NID2, TPM2, ETS1, RPS7, KDM4C, FILIP1L, IGF2R, ITGA6, PCNX4, APBB2, EPG5, UBE2S, RPS9, APAF1, MEF2A, ATP5MC1, PPP4R3A, CYLD, CHML, AMOTL1, AGO2, CDC20, KDM5C, SELENOW, RPS6KC1, ARFGEF2, ERBIN, GADD45A, PRKD3, ABHD4, IGF1R, IDE, LAMC1, RPS14, RSL1D1, BCAT1, TP53INP1, PPP1R14B, ANKLE2, CDKN1A, ESYT2, ABHD2, PRKAA1, ATP13A3, TTLL5, KIAA1217, NEMP1, ATL3, CDC50A, HHIP, C11orf98, MAU2, APPBP2, CLDN1, ADAMTS6, CYTH3, TRPM7, NFKBIZ, NOP16, UBASH3B, ZNF23, FHIP2A, CLTC, PIP5K1A, HMBS, DENND3, STOML2, RPL27A, XPOT, AURKAIP1, ATAD2, MAPKBP1, FRMD6, ZMAT3, CXCL8

Column: elife-101579-supp1.xlsx-supplementary_file_1i-ext_gene
Genes (164): PLXNA2, C11orf98, NPC1, APBB2, HSPA4L, IGF2R, NT5C2, DMBT1, SLC19A1, ZZZ3, AMOTL1, TBC1D2B, KNTC1, CDC20, NEMP1, ADGRG6, ATP9A, MTMR10, KIDINS220, CDC50A, PLCE1, TP53INP1, PGM5, SELENOW, CLASP1, CDK17, PRPF8, USP9X, TRPM7, HSPE1, RPL27A, IDE, HHIP, RPS6KC1, EGR1, ARHGEF28, FLNB, CYLD, RSL1D1, GADD45A, CCNL1, ALCAM, TTLL5, HMBS, USP47, CCNB2, PTPRK, BTBD2, PIP5K1A, ADAMTS6, PHKB, RUSC2, ABHD2, GPR176, ITGAV, ETS2, SEMA3C, ANKRD28, CDKN1A, UBE2S, PI4KA, PRKD3, FST, CYTH3, FRMD6, ZMAT3, ANAPC1, TPM2, MYOF, PPP1R15A, RIOK3, PPP4R3A, LAMC1, CHML, ABHD4, RPS15, APPBP2, JPT1, PUF60, RAB8B, PTTG1, ESYT2, PPP1R14B, MYBL1, ARFGEF2, HLA-A, TJP1, ATAD2, MAU2, FHIP2A, SORT1, SLC38A2, ZNF23, MET, ERBIN, MEF2A, IGF1R, STOML2, GSDMD, KDM4C, NOP16, NID2, CDH24, NLRP1, RPS7, KDM5C, ETS1, EPG5, UBASH3B, ATP13A3, GPD2, CCNB1, AP4E1, AGO2, OSBPL11, XPOT, PRKAA1, ITGA6, RPS14, FLNC, DYNLL1, RNF19A, TNS3, VPS8, SNX30, NEDD4L, LAMTOR4, PCNX4, RPL19, CXCL8, KIAA1217, SEL1L, ATP5MC1, CLDN1, FBN2, ADAM10, ANKLE2, BCAT1, OSBPL3, SAMD8, TNC, TNFAIP3, FILIP1L, AJUBA, ATP11B, VPS39, RPS9, NFKBIZ, TGFBR1, SLC25A15, DDI2, CLTC, DENND3, MAPKBP1, HERC4, PTPRB, UNG, DPY19L1, APAF1, AURKAIP1, CPD, ATL3, TNFRSF10B, CDCA7

Column: elife-101579-supp1.xlsx-supplementary_file_1k-ens_gene
Genes (97): CREB5, ABHD2, IL6ST, TMEM160, ELL2, EGR1, ERRFI1, CTH, ZNF362, RPS26, HNRNPA0, NABP1, KLF10, MT1E, TIPARP, PMAIP1, NR4A2, IGF2BP2, CSRNP1, EGFR, IFRD1, RPL28, MT2A, RPL18A, DHFR2, IRAK2, NUAK2, SREK1, JUN, TNFAIP3, SCAMP3, NFE2L2, PPP1R3C, CTNNB1, VASN, CHMP1B, BMAL1, NR4A1, MAN1A2, TSC22D1, CHD2, CNOT6, PLEKHG3, UAP1, HDAC9, SERPINB2, CXCL8, ETS2, KIF18A, ATP5F1D, WDFY2, TXNIP, DESI1, FRMD6, POLR2L, FOS, FILIP1L, CLDN1, GEM, CRY1, RCAN1, CHIC2, NOMO1, DDIT4, HECW2, BHLHE40, VGLL4, DRG1, MAFF, SAT1, NFIL3, MRPL52, H2AC6, LMNB2, ANKRD12, SNAI2, ODR4, MRPL23, DPYSL3, DDIT3, ARID5B, SNAPC1, SKIL, AGO1, RAPH1, RPLP1, SCRIB, APPL2, MIF, RNF187, DDX10, GORAB, SEMA7A, TSC22D3, ATF3, GADD45B, CCNL1

Column: elife-101579-supp1.xlsx-supplementary_file_1k-ext_gene
Genes (101): H2AC6, MT-CO3, MIF, CTNNB1, HECW2, DESI1, GADD45B, HDAC9, ANKRD12, SREK1, JUN, CTH, CHIC2, ETS2, APPL2, LMNB2, TIPARP, TSC22D1, ZNF362, RCAN1, ERRFI1, MRPL52, SERPINB2, NOMO1, IGF2BP2, NR4A2, MT1E, SEMA7A, PLEKHG3, IFRD1, NFIL3, VASN, GEM, SCRIB, KLF10, KIF18A, EGR1, MAFF, TMEM160, TNFAIP3, RNF187, RPL28, TXNIP, UAP1, MT2A, PMAIP1, HNRNPA0, ABHD2, AGO1, CHD2, CXCL8, FILIP1L, RPL18A, ELL2, FOS, DRG1, WDFY2, NABP1, HLA-A, CCNL1, SAT1, TSC22D3, GNL1, VGLL4, BMAL1, FRMD6, RPLP1, MAN1A2, RPS26, SCAMP3, ATP5F1D, SNAPC1, DDIT4, IL6ST, CHMP1B, PPP1R3C, DDIT3, SNAI2, CRY1, GORAB, BHLHE40, SKIL, MRPL23, POLR2L, NR4A1, NFE2L2, EGFR, ATF3, ODR4, DDX10, NUAK2, RAPH1, CNOT6, IRAK2, MT-ND2, DHFR2, ARID5B, CSRNP1, CLDN1, DPYSL3, CREB5

Column: elife-101579-supp1.xlsx-supplementary_file_1l-ens_gene; elife-101579-supp1.xlsx-supplementary_file_1l-ext_gene
Genes (13): CREB5, DPYSL3, FILIP1L, PPP1R3C, TSC22D1, BHLHE40, SNAI2, CXCL8, CTH, NR4A2, TNFAIP3, EGR1, ATF3

Column: elife-101579-supp1.xlsx-Supplementary_file_1o-ext_gene
Genes (55): CCNG2, HECW2, TTN, TP53INP1, TGFB2, DDIT3, H2AC6, MXD4, OPHN1, ABHD4, GADD45A, ZMAT3, IRAK2, FILIP1L, PLCXD2, OSGIN1, ATF3, FGF2, LRATD2, SESN2, EGR1, CTH, TSC22D1, SESN1, CREB5, STOM, TRIM59, BTG2, GABARAPL1, PIK3IP1, HSPB8, DDIT4, CDKN1A, MDM2, BHLHE40, TNFRSF10B, PNRC1, DDB2, PTX3, PHLDA3, ANKH, TRIB3, ARHGAP11A, G2E3, TNFAIP3, SAT1, SERPINB2, CTIF, ACTA2, RRM2B, MAP1A, PSTPIP2, TRIM22, TNFRSF10D, FDXR
